Source: Rummagene, which extracts columns of genes from supplementary tables. Genes are given as human symbols even where the study used another organism, and not in the table's order.

Genes (15): IL9 IL1RN CXCL10 CCL2 IL13 IL15 IL4 IL3 IL6 IL2 IL7 CCL7 IL5 IL17A IL10
Column: rmdopen-11-1-s001.pdf-16-GM-CSF

Genes (14): IL1RN IL7 IL17A IL6 IL4 IL2 IL5 IL3 IL13 CCL2 CCL7 IL15 IL9 CXCL10
Column: rmdopen-11-1-s001.pdf-18-PDGF-AA

Paper: PMC11784160
